Paper: PMC3569040
Source: Rummagene, which extracts columns of genes from supplementary tables. Genes are given as human symbols even where the study used another organism, and not in the table's order.

Column: v1.xml-Table_1-Symbol
Genes (30): SF3B2, SMARCA4, ANP32B, RBM39, PRPSAP2, PALM2AKAP2, RB1, VPS13C, NUP50, SPTBN1, STK39, HCLS1, MACROH2A1, FNBP1, ARMC10, EIF3B, NUCLEOLIN, NUP93, NCK1, FERMT2, RSRC1, USP14, SPTAN1, EEF1B2, CHD4, TRIM28, CASP3, IRF2BP2, DCAF1, KHSRP
